Paper: PMC12777118
Source: Rummagene, which extracts columns of genes from supplementary tables. Genes are given as human symbols even where the study used another organism, and not in the table's order.

Column: fcell-13-1681875.nxml-TABLE_1-Key_substance
Genes (9): ADAMTS8 CIB1 DOCK2 EFEMP1 NPPA PARK7 PRDX1 SPP1 ZNF451
